Paper: PMC11496819
Source: Rummagene, which extracts columns of genes from supplementary tables. Genes are given as human symbols even where the study used another organism, and not in the table's order.

Column: 41398_2024_3148_MOESM2_ESM.xlsx-Table_S10-Unnamed_4
Genes (21): ADCY1, ADGRD1, ASF1A, ATP11A, BMP4, BRD2, CAB39, COL20A1, EBF4, EGFLAM, EIF2B2, ERC2, FGF11, INIP, LAMA3, LRRC15, NEIL2, PIP5K1C, RILPL1, RUNX3, ZNF416
